Paper: PMC11926986
Source: Rummagene, which extracts columns of genes from supplementary tables. Genes are given as human symbols even where the study used another organism, and not in the table's order.

Column: supplementary_materials_bbaf118.docx-4-hub_genes
Genes (8): ALKBH3 CREB1 EED KNTC1 TCF12 ZNF101 ZNF143 ZNF146

Column: supplementary_materials_bbaf118.docx-5-TF
Genes (30): BRCA2 CENPK DDIT3 DMTF1 EED FOS GEMIN2 HDAC3 HSF2 ID2 ING3 KNTC1 MCM5 NFYB PIR POLR1C PSIP1 RAD51B RAI14 SALL2 TBPL1 TGIF1 TRIM28 TRIP13 YAF2 ZNF101 ZNF143 ZNF146 ZNF277 ZNF581
